Paper: PMC3623894 (part 2 of 2)
Gene lists read by software from the paper's tables and supplementary files (Rummagene). Names were converted to human gene symbols, whatever the organism studied; row order is not kept.

Column: 1471-2164-14-220-S2.xls-Probes_in_global_response-C_Probes_significantly_involved_in_global_immune_response_mapped_into_Ingenuity_pathways_Analysis_IPA
Genes (984): RAB18 MAPRE1 SSH2 RPL26L1 CLIC2 CAPZA1 HSP90AB1 HNRNPA3 RPS7 SELENON MAP2K2 IRF5 RBMS1 LIPA EIF4A3 EMG1 STAU1 CLTA ATP5MF LARP1 RPL7A EIF3G LDHB BRD2 LRRFIP1 YWHAZ OAT NDUFC1 PUM2 GNAI2 SRSF6 COPB1 GABARAP RPS23 CACYBP DHX15 COX7A2L SFT2D1 PRDX2 TMEM14C SEC31A RPL27 PTGR1 HLA-DRA NUCKS1 TMBIM6 CD163 GNG5 C1QC RPS3A RAB1A TRIP12 RNASEK ATP5PO POLR2L CTSC ACTR3 CPT1A SRI SDC2 RPL35 CCT4 SAR1B EIF3D COL4A1 PSMC1 ACTN1 TXNL1 MYCBP2 S100A6 DYNLL1 S100A10 GLUD1 GMFB CAPN2 ZMYND11 RHEB ATP6AP1 DYNLT3 ARL4A CORO1A RAP2B UGP2 CHMP5 SF3B1 SNRPB PGRMC1 SERP1 MRPS6 ST13 STAT1 PPP4R3B HLA-DQB1 RPL24 TLN1 TUBA1B HNRNPC ZFP36 WAC GDI2 MIF ATP6V1E1 EIF4A2 RHOC FAU HMOX1 CIB1 ATF4 TRAM1 DDX6 FGL2 UPP1 COPS9 TMEM50B ARHGDIB NAXD RPL6 TSPAN31 NDUFB8 SLC1A5 USP10 CSE1L GTF2A2 HADH RPL11 WBP11 TOMM20 RPS3 CYC1 EIF1B ERP44 HNRNPH1 MAP1LC3B PPP1CB ATP6AP2 HSPE1 GSTO1 HLA-B ESD STX7 EEF2 TALDO1 MGP SLC25A3 PDLIM1 CAPG HNRNPK RPS14 PRDX5 CCNG1 RPS20 CTSS NOL7 ISCU RPN2 SSB RAN RPS12 SSR2 NSA2 B2M COPS4 C1R MPC1 RBBP7 SPCS2 RABAC1 GLRX3 RPL37 TPM4 TBL1X ATP5MC1 HMGN1 GBE1 IFI44 RPL36AL SERBP1 RPL30 DRAM1 PAFAH1B1 NUP50 NUDT21 ABHD17A CNDP2 ALDH2 ACTR10 TMEM248 MYADM VCAM1 ECHS1 NT5C2 CTNNB1 ATP5F1C COX7A2 CLU CD164 CSNK1G2 NAAA SLC25A6 MORF4L1 MANF PSMB2 DNAJB6 RFK FCER1G PSMA6 HNRNPUL1 RPL12 ANKS3 DYNLT1 UBE2B AK2 HNRNPR PRKAR1A LGALS3 BUD31 HLA-DQA1 IST1 EEF1A1 UTP14A PSMD11 FMR1 PSMC5 SELENOF TIMM23 FBL PDCD10 KPNB1 SEC61B CD9 SF3B5 POLB GHITM SOD2 RHOB UBC MGST1 EPCAM PRDX6 PITPNB TMX1 PRRC2C FTL RPL32 HLA-G RRBP1 CAB39L ALDOA ELOC MBD2 PPP2R2C LAP3 PSAP SAT1 ATP5F1A LAMTOR3 PAPOLA SLC38A2 RAB10 ANXA5 RNF10 IK TXNDC17 USP14 RPL15 EIF3H GYG1 PTPN12 TSG101 THRAP3 NDUFB6 TACC1 PSMC6 ZFAND5 EPAS1 CSF1R PSENEN PDHA1 CCT2 ARL6IP1 COX4I1 STOM LMNA PLEKHB2 HNRNPA0 ITGB1 RNASE4 LEPROT BDNF PCBP2 GSR CTSB DEK SDCBP SS18L2 PA2G4 RPL13A ELOB CALD1 ISCA1 EVL SHISA5 RNF114 MBNL1 IER5 TSC22D3 AP3D1 HSPD1 RPL21 ATP6V0D1 ITM2B ACADM SLC2A3 FOXP1 NHERF1 ATP5MJ SAP18 HNRNPM PHF11 CIAO2A RIPK2 ARMC10 ARPC2 CDV3 FADD UGCG RPL27A CELF2 RAB14 RPL34 TRIM24 UBXN1 RHOA TMED10 CELF1 ZFAND6 EIF3E PSMD4 RAF1 COPE NDUFAF3 SPTAN1 PRDX1 ARF4 FBXL5 RPS8 RNF181 SEC61G RPL18A CCT7 PSMB4 CNOT7 HSPA8 EGR1 PRMT1 OSTC PDCD6IP PSMA4 NPEPPS KLHDC2 ARPC1B ATP5IF1 MPC2 TYROBP PSMB1 TRMT112 MKNK2 FRYL UBE2E3 SEC14L1 IRF2BP2 COX6B1 RPS27A GRN RAB31 RPL8 RPS16 ATOX1 RWDD1 MFSD1 COPS6 RBBP4 FBP1 CCT6A IFIT3 APP SRSF11 CD63 SPG21 GINM1 POLR2F SCARB2 CTSZ RBM25 RPL23 HIF1A HSBP1 STK17A GSTP1 MX1 ATP5F1B IFI6 PRR13 MAN1A1 RIOK3 SET IFITM3 CGGBP1 HIPK1 ZMYND8 CCT5 MORF4L2 SLC25A5 MCL1 DDX18 CLTC TOMM6 TGM2 YME1L1 CHLSN SARNP DNAJC8 GLO1 PGD TMEM256 RNF146 BTG1 CXCR4 TKT TOMM5 SPPL2A UBE2V1 SRSF1 GNAS PTP4A2 DYRK1A SPCS3 ERP29 UQCRFS1 RAB5IF SERINC3 NR2E1 HPRT1 FH NUDT4 IDH2 PDIA4 RBM3 HSP90AA1 PSMB8 SQOR SRSF3 AKR1A1 NCOA4 PTMA TPI1 DYNC1I2 SNX5 RPL18 NCKAP1L RPL13 TSPAN13 CD53 RPS19 MPZL2 XPOT CSDE1 PPT1 BZW1 GNS RFTN1 NAGA PHB2 IL18BP PKM DHX36 SYNGR2 BRK1 NDUFA12 ZNF207 DYNC1LI2 CD24 RPS18 GPI LAPTM5 MAT2A VIM SOD1 PDIA6 RRAGC CCT3 CSTB GNB2 SNX2 HIGD2A PPP2R5A TMEM50A PRXL2A SDF2 PGK1 NTAN1 CHPT1 CDC42SE1 GPIHBP1 PABPN1 MARCKS BTF3 TAP1 SLTM COL1A2 USP7 RAB8B EPS15L1 TIMM8B NDUFA1 TM9SF2 SLC27A2 METAP2 RAP1A EIF2S1 NDUFB4 NDUFB3 HK1 UBA52 HNRNPAB SEPTIN11 EIF3M ARPC3 PHF5A IFI30 LGALS1 CAPZA2 NARS1 ATP5PF NDUFC2 CTNNA1 TMEM9B CYFIP1 PDHB HSPH1 CHCHD2 FAM107B CAP1 DGCR2 LAPTM4A SRPRA CD151 CS GIMAP1 CNBP FAM32A UBL3 SNAP23 ATP6V1A ATP6V1C1 SSU72 NFKBIA CNIH4 IL2RG PPM1A ARL8B VAMP2 LAMTOR1 TSC22D1 HNRNPDL BCLAF1 NDUFAB1 HBB SRRT CSNK2B CAPRIN1 CISD2 CDC42 SEPHS2 SNRPD1 RPL36 COX6A1 RPA3 NDUFS5 HSPB1 SARAF C1QB TGFBR2 IFNGR1 RPS25 PPDPF NDFIP2 MMADHC UQCR10 GBP1 RPSA RNF130 RPL28 AP2M1 RPL26 COX8A MYL6 UBQLN1 YBX1 DCTN2 UQCRB PSMD6 UBE2Q1 NDUFB9 S100A11 ATP5MC3 PCMT1 TOP1 DHX9 NDUFS2 PPP2CA BTG3 RBM5 ATP5PD RPS5 FLNA UBE2N AP2S1 ARPP19 TBL1XR1 UBE2D3 PSMB5 GLRX SMARCA2 EIF3L QDPR APOE GABARAPL2 DYNLRB1 TOP2A ERBIN RPL35A LAMP1 SNW1 HMGN2 MAFB NDUFS3 ARCN1 RER1 SNX10 NPM1 KARS1 PSMA3 FCGR3B PPP2R1B OGT CLIC1 PABPC1 MATR3 EEF1G HEXB ATP6V0B CHMP1B P4HB EIF3K BAG1 SERPING1 XPO1 S100A9 EMP3 C1QBP NCF1 PPA1 ICAM1 SRSF2 EIF4B PUM1 HSPA5 RPS27 RNF19A ODC1 RPL14 PSMA2 SGPL1 CCT8 UBB ORMDL2 SELENOK FBXO11 STMN1 ATP6V1F PFN1 PRELID1 LGMN CFD GGH PPP1CC CEBPD ISG15 SH3GLB1 VAT1 MAT2B ELOVL5 HSPA9 LYZ RAB11A PAK2 GRPEL1 RAD23B LRP10 ETF1 SAFB PCNP MRFAP1 RPL17 ATP5MG NSUN2 EIF3F DNAJA1 THOC7 M6PR CTSD NPTN HNRNPA1 ZFP36L1 PSME1 CFDP1 SNRPD3 CNOT1 MTDH NUFIP2 CD74 RANBP2 PSME2 APOA1 SNRPC TUBB CSNK1A1 KPNA2 RPL23A PPIA MTSS1 SUMO1 WIPF1 GMFG ASXL2 ANXA2 RPS11 HINT1 SGK1 PPP1R12A SUCLG1 ATP1B1 SYPL1 PARK7 UBE2E1 DEGS1 CAT RPL10A ENO1 RACK1 PTBP3 METTL9 MAPK1 PSMD2 UQCRH RPS2 CBFB H2AZ1 MAF CCN1 LASP1 ATP6V0A4 HEXA MAX LDHA PYGL ACSL4 COX7B ARGLU1 KRTCAP2 SEC61A1 ADD3 ATP6V1G1 NFE2L2 PSMC2 CKB EMC6 MAD2L1 SSR4 RPS9 ARF1 SELENOP PSMC3 GOT2 RPLP1 PLEKHO2 CHTOP DBI YY1 RPS15 SEC11A RNF13 FN1 LAMTOR5 NDUFA13 RAP1B NONO CCPG1 RPL5 RBM39 VDAC1 PPP2CB TAGLN2 NAP1L1 CANX ANP32B RNPS1 KCTD12 MTPN STIP1 OLA1 GAPDH TPM3 RPS10 GNB1 OSTF1 PLXNC1 CAPNS1 C1QA RPS21 PIAS1 RPL3 RBM8A RPS26 SDHB NDUFA9 WDR83OS CD81 DUSP1 WDR26 ACTA2 SERINC1 SERPINB1 GPX4 LIMS1 ARPC5L ZPR1 PAIP2 CST3 PRDX4 AFF1 ANKRD13A MACROH2A1 EZR SNRPG YWHAQ IRF2BPL SRGN SAMD9 PDIA3 VASP HLA-A HNRNPF COX7C SNX6 ITGB2 PSMB6 PLP2 ATXN10 ATP5F1E FAM120B RPL7 STAG2 YWHAB MDH1 HLA-C FCGRT FCN2 TSPO YTHDF3 RPS24 ALDH9A1 PSMA1 CCNI ZC3H11A NDUFB2 RAC1 EIF5 PTS SEC11C YWHAH RPS6 NDFIP1 SPCS1 CSNK2A1 UBE2I EIF6 CTSH MED13 HSP90B1 DDX17 ANXA1 MYH9 SELENOS PSMA5 NDUFA2 HMGB1 ITM2C RPS13 ROMO1 CHMP2A ALKBH5 SDF4 NACA PPIB ZNF706 AHNAK RIN3 COXFA4 LTA4H TMEM167A NME2 EIF2S3 GM2A CERS2 RPS28 PSMD1 HNRNPD UQCR11 BRD4 AP3S1 HLA-DRB1 CPNE3 IGFBP7 SF3B6 SRP19 EIF4H PSMD13 EEF1B2 AIMP1 BANF1 CHMP4B HNRNPU SLC40A1 EIF3I POMP TRA2B SON PELI1 TCP1 PEBP1 CRIP1 LITAF CYRIB RPL31 ACTG1 HP1BP3 RPL19 SERF2 HADHB UBA1 UQCRQ IDE NOP53 RPL22 GOLPH3 SPTBN1 BNIP3L PTP4A1 NDUFB10 ARF6 XRN2 SH3BGRL3 SH3BP5 HIPK3 DDX3X RPL9 CD47 JAK1 ERH MGST3 ATP6V1B2 RRAGA LPGAT1 EIF2A COX6C POLR2G SND1 PMPCB PSMD8 STAT3 IMPDH2 VMP1

Column: 1471-2164-14-220-S10.xls-Genes_only_in_PRRSV-A_Genes_present_only_in_pig_response_to_PRRSV_infection
Caption: (905 genes) resulting in a final list of 537 genes (Figure 1.II, Additional file **10**)  Additional file 10: Table S8Significant genes repartition between the pig global immune response and the pig response to PRRSV infection: A. pig response to PRRSV infection, B. global immune response, C. Genes common between global response and response to PRRSV to infection  Click here for file
Genes (524): MYL12B B4GALT1 TMEM132A TFRC LY96 FRG1 PON2 AGFG1 ARLN SRP72 IER3 SYK WBP1L CD86 YBX3 RASSF1 TWF1 ARPC4 EPS15 MICOS10 ITIH5 B4GALT5 SLC66A3 INPP5F LHFPL2 STX4 TRIM5 MED22 CXCL8 RALA ARHGAP30 COTL1 MRPL42 CAB39 GRB2 EIF4EBP1 CDKN1A SERINC5 TPT1 RPL37A NCK1 UBL5 JKAMP MAP4K4 FUCA1 ARL1 SRXN1 BIRC2 MRPL17 IL1B CFLAR DBNL SMIM15 PARP12 SCCPDH PDCD2 EIF4G1 PLIN2 NMT1 IL1A RPL7L1 PPP2R2A AARS1 BLNK ARHGAP18 CCDC47 RPIA SKAP2 PRKAR2A CHIC2 PSMD14 TBCB REEP5 MEA1 RNH1 TCEA1 TNFAIP3 TMED5 BUD23 BRI3 NOP10 AOAH VAV1 RAB22A TERF2IP SEPTIN7 WTAP MRPS18B TMEM131 BCL6 TOMM7 CPQ CDIPT HSPA2 CXCL2 GTF2E2 SPI1 PSMB10 GGPS1 APEX1 STRAP CASP3 NAA20 ANO6 LAMP2 NDUFA3 UBE2D2 TMED7 TLR4 RNF149 CXCL5 CYTH1 SSBP1 ARG1 NOP58 SLC31A2 HNRNPH3 ABCA1 SMAP2 BLVRB MRC1 CCDC59 EMILIN2 AFF4 CTSL FXYD6 TMEM33 EMC3 MNAT1 CLNS1A PHB1 PARM1 ACSL5 SUSD6 RPL22L1 ENY2 CLEC2A SSR3 PICALM HSPA13 NDUFB1 USP33 SMDT1 CCL4 OSBPL9 NQO1 H2BC21 PPP4R2 GLA FLII LRPAP1 POLR2E CORO1C PPARG NECAP2 LCP2 TMCO1 UNC93B1 PPIL3 UBE3A OPTN REPS1 SNX9 SLAMF9 CRTAP SAR1A BMP2K PGM1 OAZ2 ENPP1 CSN3 HBP1 ETFA ETHE1 TRIB1 RPS6KA1 PLD3 BCCIP OSER1 NDUFB11 ARL6IP5 DHRS1 PSMC4 FNDC3B DCTN3 PAN3 ISOC1 CD83 YTHDC1 DCTN6 ERAP1 TRIAP1 AMBN MOSPD2 ATP5PB MORC3 CTSK MAPK1IP1L RAMP2 DNAJB9 CPPED1 FABP3 ATP6V1D LGALS9 EWSR1 NCOA7 UBXN4 CTR9 COPS5 ETV3 NUDC CREM TMT1A VAMP8 CDK6 CLN5 LMAN2 MESD AP3M1 IER3IP1 TMEM205 OSBPL11 PNP HNRNPA2B1 SLC2A5 PSMD7 SPART SEPTIN5 CCNL1 UCP2 NFKBIZ ARRB2 CALHM6 SLC31A1 FMNL3 UBA2 JAG1 TOLLIP RBM47 CYBB ATP6V1H IL18 PCNA RBPJ GOLPH3L POLR2I PLOD3 HK2 TMEM127 PANK3 NSFL1C SLC30A1 VPS35 MEMO1 FABP5 TSPYL1 BUB3 FNIP2 HCK SMPDL3A YIPF5 PCBD1 AP1B1 RTN3 MRPS18A TRAPPC3 MSMB WBP2NL TMED9 TAB2 FYN UBE2V2 CCL8 CDC26 PPM1B SCAMP2 SRP68 GORASP2 MAP7D1 HLA-DMB CCL24 PTDSS1 BROX GNG11 RGCC JUN SLCO2B1 TMEM223 GGA2 CCR1 PSMD12 TMED4 DLD TXNDC11 AP2B1 UCHL5 AGA UTP11 TNIP1 RBM15B ADGRL2 SCD DRG1 EPB41L2 HK3 DARS1 ATP6V0E1 CHMP4C IGF2R GPNMB SCIN RRAGB YKT6 GLIPR1 PRNP DENND5A UBR4 PIGC TRAPPC2L SLC7A11 GNPTAB PNPLA2 UCHL3 ACAA1 TBC1D20 EIF2AK2 ANXA4 RARS1 NMI PHYH MLF2 HMGN3 MKI67 DDOST UFM1 SRRM1 NUTF2 AP1S2 CFP CFL1 ANXA7 CLK1 ATP2A2 CDC42SE2 ADM ALOX5AP POLR1D TLR2 RAB7A TET2 SLC30A9 NDUFA11 MAP3K1 COPS8 USP15 LLPH VBP1 NFIL3 PIK3AP1 UHMK1 PFDN2 ELOA DNALI1 EPB41L3 ANXA11 GDPD1 PEDS1 VPS4B GNPDA1 SLC38A1 TMEM258 SMARCA4 NEK7 ACLY NIBAN1 TCF7L2 BLOC1S2 FZD4 MED1 SP100 B3GNT2 PFDN4 CDA NPL TGFBR1 NR1H3 RHOQ SH3BGRL PFKFB3 SRSF5 SPTLC1 FXYD5 TXNRD1 PRPS2 PTPN2 DNAJB1 ALCAM HDAC1 PNPO FLOT1 ECI2 PLAUR EEF1D ERLEC1 ASAH1 DNASE2 BZW2 RNASEH2C GSPT1 PRPS1 DPY30 MRPS10 CCL2 TAF7 PF4 GALNT1 ACAT1 JTB UQCRC1 OAS1 LCP1 GNG10 DDX39A LYSET DUSP11 NDUFA8 SLC25A24 NME1 FOXN3 ROCK1 PTBP3 ARL6IP6 FIP1L1 KMO MED10 GLB1 C6orf120 CUTA RASSF3 MAGT1 NCOA3 CRKL FCF1 RNF39 WAPL KLF10 STX11 MICOS13 RNASET2 TRAPPC11 PLTP ZFYVE21 MRPL30 ME2 DPM1 SF3A3 HLA-DOA TCIRG1 MSMO1 LYPLA1 C11orf96 QKI KIAA0930 LFNG SLC11A1 BHLHE40 EML4 HIGD1A CCL5 SDAD1 WASHC3 KDELR2 PJA2 TNFRSF21 DAB2 CMAS PPBP TIAL1 CDC50A CXCL16 SLC71A2 SCAND1 POR FKBP3 CDC5L INTS2 PACSIN2 ACSL1 BCAP31 TMA7 MTCH1 ATP6V0C OXA1L PTGES3 CASP4 SNRPD2 P4HA1 FAM162A MAP2K1 CALU MARCHF7 GLIPR2 PDXK EPS8 RETSAT FAM120A PLEKHF2 WASHC5 TOB1 SLC25A17 ERO1A CCL3 ATXN7L3B VSIG4 RGS10 ACER1 GLUL DMXL2 FKBP1A VAPA RAB6A ALKBH6 HLA-E PLEK

Column: 1471-2164-14-220-S10.xls-Genes_only_in_PRRSV-B_Genes_present_only_in_global_immune_response
Genes (132): SNRPB GBP1 ALKBH5 SEC61G C1R APOA1 CFD DGCR2 EVL NDUFB6 CIAO2A SUMO1 BRD2 TSC22D3 MPC1 NCKAP1L MGP COL1A2 TRA2B RIPK2 FN1 STMN1 HBB IMPDH2 TMEM248 SEC61B RCN1 IRF2BP2 PTBP3 MED4 DNAJB6 SRRT PPP2R5A WDR83OS AFF1 TAF10 SSU72 CHLSN CSNK2A1 SLC27A2 CCN1 FAM120B RPL24 HLA-G SDHA QDPR FOXP1 SLC40A1 ALDOA HSPB1 RBM3 NDUFAF3 HNRNPM CAPZA2 MAD2L1 UBC GPIHBP1 CPNE3 RRAGA CSNK2B CSNK1G2 CORO1B PRXL2A ACTA2 SLTM PFN1 ISCA1 MBD2 TOP2A ELOC SF3B5 USP7 CUL3 CHTOP RHEB PAK2 MAF ZPR1 CAB39L CALD1 NPEPPS CSNK1A1 CPT1A ATP5PO TSC22D1 EPS15L1 BDNF PHB2 SERP1 TBL1X SNRPG IRF5 WBP11 ANKS3 DYNLL1 THRAP3 UTP14A UBE2E3 FRYL NHERF1 GOLPH3 PDLIM1 SLC38A2 IGFBP7 ATP6V0A4 GPI GTF2A2 LAMTOR3 FAM107B SELENON CLU EGR1 RAF1 COL4A1 USP10 FADD TOMM5 RBM25 MTDH PSMB5 SELENOF TRIM24 VAMP2 RAB5IF ATP5MJ TPM3 FGL2 SERPING1 SND1 MTF2 ATP6V1G1 HMGN2

Column: 1471-2164-14-220-S10.xls-Genes_only_in_PRRSV-C_Genes_common_between_global_response_and_specific_response_to_PRRSV_to_infection
Genes (892): LITAF PDIA4 MRPS6 YBX1 NDUFB8 EIF6 NARS1 POLR2L SQOR ANXA1 SOD2 EPCAM OGT POMP GNG5 PSMD2 RBMS1 ERH RPLP1 NDUFC2 VMP1 PPP2CB DHX15 LTA4H MAT2B UGP2 RAB10 ADD3 CLTA SEC14L1 PSMA4 CKB CNOT1 CCT7 COX6C NDFIP1 CHMP4B CHCHD2 EIF3G CAPRIN1 STAT3 MAX RPL23 PRMT1 HMOX1 NTAN1 IFIT3 PHF11 PPT1 NPC2 PPIB C1QA ZNF706 COX17 NFKBIA PLXNC1 RNASE4 SRI RPS18 MYADM FCGR3B RWDD1 CLIC1 ALDH2 RRBP1 DNAJA1 IDH2 RIOK3 HSP90AA1 TSG101 NDUFB4 BZW1 HSPE1 STAU1 MRFAP1 LARP1 RPL37 OAT RNF114 TMEM167A HNRNPA3 PSENEN PLEKHB2 CANX PPP2CA SPCS1 HNRNPF NDUFB9 UQCR11 TXNL1 VAT1 ENO1 WIPF1 OSTC ATG3 OSTF1 EMC6 RPL6 RAN FIS1 SH3BGRL3 SPTAN1 TACC1 PSMB6 CACYBP RPL15 WAC PTPN12 ACTR3 HNRNPAB PSMC2 COPS9 RBM39 UBE2B TMBIM6 LPGAT1 ATP6V1F UQCRFS1 H2AZ1 YY1 COPB1 RNF10 ATP6V1A NAXD PSMA6 COX6A1 ASXL2 C1QC ATP6AP1 PABPN1 PSMD6 ARCN1 LGALS3 DCTN2 PLEKHO2 SYNGR2 FTH1 SUCLG1 EIF2S1 HNRNPDL RPL31 PGRMC1 SRSF1 ACTN1 BUD31 RPL19 SLC1A5 B2M SUB1 TMED10 TMEM256 PIAS1 RPL10A TMEM9B CYRIB CD24 ECM1 TMX1 PHF5A NSUN2 DYRK1A SGK1 PPP2R1B RAB18 PARK7 CORO1A DDX17 GLO1 TRAM1 ELOB LMNA RNF13 AIF1 PTMA MCL1 SRPRA PSMC1 TRIP12 HNRNPC GINM1 SNX2 SAMD9 PRR13 S100A9 CNBP GAPDH PSMA2 ARF1 TYROBP SMARCA2 VIM RNPS1 NOL7 RPL39 ATP6V1B2 CSF1R UBQLN1 NUDT21 SAT1 FBXL5 TXNDC17 COPS6 CD53 RIN3 ATP5MF LIPA MTSS1 TIMM8B YWHAQ SEPHS2 LRP10 PA2G4 DNAJC8 CNIH4 GNAI2 DYNLT3 ARL6IP1 RPL35A HINT1 CAT SARNP RAP1B CSDE1 CHPT1 PSMD13 SNAP23 TXN GABARAP RPL36 LSM4 CXCR4 CRIP1 PRDX5 SH3GLB1 SRSF2 DDX3X RNF19A CAPG HSPH1 HNRNPR IFI6 ARF6 FLNA SPCS2 XRN2 PYGL SRP19 RPL3 HADHB CERS2 GMFB STX7 ARPP19 CD63 IL2RG RPS19 ATP5F1A VPS29 PRDX2 TSPAN31 SRSF3 RACK1 SNRPC HLA-C CYC1 SNW1 RPL13 MACROH2A1 SEC62 RPS25 GSTP1 RBBP4 CCT5 RHOC ATP6V0D1 SSH2 RHOB GNB1 GMFG GPX1 YWHAB CHMP1B MANF IRF2BPL CD151 HSPA9 SDC2 SELENOS S100A10 SNX6 SAR1B CCT3 NDUFS2 COX4I1 IRF1 IL18BP MMADHC HLA-A ZMYND11 TMEM50A CGGBP1 POLR2G MGST3 ACTG1 PTP4A2 FBL NAP1L1 ABHD17A C1QBP ERP29 PSME1 RPL27A GIMAP1 CD164 TUBB TBL1XR1 NSA2 MORF4L1 MORF4L2 RPL26 GRN RPS5 MIF SPCS3 CSE1L HLA-B AKR1A1 AP3S1 RPL8 NR2E1 ANKRD13A CAPNS1 RPL36AL ATP5F1E SERPINB1 RPS23 EIF3M PDIA3 PCBP2 NACA DHX36 EIF4A2 VDAC1 RPL22 BRK1 ATP5MG STAT1 RPS27 PAPOLA ATP6V1E1 HIPK3 COXFA4 CD81 RAP1A AP2S1 RPL14 ERP44 UBE2Q1 RFTN1 PRDX1 PRDX4 GGH CCT4 EIF4H HADH MPC2 UQCRB NDUFA13 NAAA SAP18 SPTBN1 HMGN1 UBB RPS20 RPS11 DEGS1 SARAF ATP5F1B NDUFB2 PSMA3 CCNI BNIP3L DYNC1LI2 PSMA1 SLC25A3 HIGD2A ALDH9A1 IDE BTF3 NDUFB10 CHMP2A ORMDL2 LAP3 HPRT1 RANBP2 NUDT4 ARPC2 IER5 PDHB RPS8 HSPA8 THOC7 SDF2 EIF5 RPN2 GDI2 SHISA5 RPL28 APP PSMC3 PUM1 RPL29 RPA3 ROMO1 RAP2B ST13 MFSD1 UBA1 SH3BP5 PPP4R3B NFE2L2 METAP2 HSP90B1 OLA1 RPS26 BAG1 EEF1A1 MED13 CEBPB FMR1 CTSH RPL35 ETF1 UTP6 HNRNPU CCT6A RBBP7 SEPTIN11 CCPG1 ATP6V0B FCN2 PDCD10 XPOT YWHAH SEC11A GRPEL1 RPS10 DHX9 SPG21 GABARAPL2 POLB GLRX3 FH UBE2I ZFP36 SERINC1 METTL9 CELF1 UBA52 NPM1 COX5B SERBP1 PLP2 RPL38 TLN1 HNRNPA0 SRGN YWHAZ HSPA5 TGM2 ARHGDIB HNRNPK CTNNA1 LIMS1 RAC1 TAGLN2 CAPZA1 PABPC1 MRPL20 LAPTM4A GHITM PSMB4 MYCBP2 SNX5 EZR CELF2 KRTCAP2 NDUFAB1 PSMD4 HLA-DRB1 S100A11 MYL6 HIF1A TOMM6 LAMTOR5 CDC42 SLC2A3 MX1 GSTO1 PRKAR1A EMG1 RNF146 HLA-DRA SERF2 CAPN2 RNASEK GYG1 LYZ KPNB1 NT5C2 RNF130 EIF3F S100A6 HNRNPA1 ATP5PD AK2 SRP14 ZMYND8 TUBA1B AP3D1 ITGB2 MKNK2 PSMD8 COX7B PRELID1 SLC25A5 AIMP1 SDF4 PMPCB SPP1 PUM2 ITM2B RNF181 RPL32 NDUFB3 ATP6AP2 IFITM3 PPA1 SYPL1 COX7A2L IFI44 SNRPD1 ATOX1 CALM1 SSR4 YME1L1 CTSS PSME2 HSP90AB1 SLC25A6 ATXN10 DUSP1 RAB11A RER1 LAMP1 POLR2F LAMTOR1 VCAM1 PSMB8 GLRX FBP1 CIB1 SCARB2 PDHA1 GSR PSMB2 RPL10 UBXN1 TSPAN13 PPP1CB PTS COX7A2 ZFAND6 PSMC5 ITM2C MPZL2 RPL21 RPSA DDX6 XPO1 PCMT1 RPS6 UBL3 RPS14 TKT SPPL2A NDUFA12 CBFB SOD1 NOP53 MGST1 AP2M1 ARPC5L CEBPD ACADM RPL26L1 CCT2 GBE1 EPAS1 SSR2 RPL9 ANXA5 EIF3K RPS3A OAZ1 HP1BP3 PSMB1 NDUFA2 CSTB PPM1A IFI30 ARL8B SEC11C TSPO SGPL1 EIF3H DRAM1 ATP5PF DYNLRB1 KLHDC2 TPM4 CLTC HNRNPUL1 UQCR10 EIF2S3 PGD LGALS1 ATF4 LGMN CYFIP1 KPNA2 TALDO1 GNAS PPDPF RPS16 CD9 MBNL1 P4HB RPL34 EIF1B TRMT112 FCGRT LDHB RPL18A PAFAH1B1 NDUFA9 RAB31 CLIC2 ATP6V1C1 CD74 ZFP36L1 ACSL4 CCNG1 SDHB RFK LAPTM5 GPX4 STAG2 SF3B1 STIP1 EIF3E RPS15 FAM32A SDCBP XBP1 EEF1B2 RPL30 STK17A NPTN DDX18 PPP2R2C CD163 HEXB NCF1 STOM DYNLT1 TCP1 MAPK1 SSB DAD1 HK1 PSMD11 GM2A NDUFS3 ARPC1B BANF1 IK PPP1CC IST1 TAP1 MTPN EEF1G RAB1A PELI1 MAPRE1 ODC1 RPS9 H2AC11 CTSD RBM5 SON MAN1A1 GLUD1 PITPNB GNS SFT2D1 CDV3 KCTD12 ATP5IF1 CCT8 TMEM14C BTG3 PRRC2C RPL7 SNRPD3 EMP3 CISD2 NCOA4 PSMA5 SS18L2 CS LRRFIP1 PTP4A1 LASP1 CTSC RPL17 RPL12 COX5A RPL27 PKM SET RPS21 DBI NDFIP2 MAP2K2 ADH5 FAU COX7C ESD CFDP1 CNDP2 TOP1 APOE BCLAF1 MAP1LC3B HMGB1 HLA-DQA1 ELOVL5 MAFB CST3 BTG1 RPS3 GOT2 RPS7 ARL4A RPL23A BRD4 CHMP5 HSPD1 LEPROT UBE2N C1QB NDUFS5 YTHDF3 ISCU TGFBR2 UQCRQ HSBP1 HEXA PSAP TIMM23 RPL18 UBE2E1 TIMP2 LDHA ATP5MC1 EIF4A3 MDH1 RPS12 ARPC3 NUP50 NDUFC1 CNOT7 PEBP1 PCNP RAB14 ZFAND5 CD47 RPS2 TM9SF2 RPS24 NDUFA1 ARGLU1 PSMD1 EIF3D IFNGR1 RPS27A ERBIN DYNC1I2 EIF2A ACTR10 SELENOK HIPK1 UPP1 CDC42SE1 M6PR HNRNPD EIF3I SAFB JAK1 WDR26 SERINC3 UBE2V1 MYH9 ARMC10 UGCG PPP1R12A NUFIP2 ATP5F1C CTNNB1 COPE ANP32B CAP1 CTSZ PAIP2 MAT2A RAD23B MATR3 ATP5MC3 CTSB RPS28 ACP1 PSMC6 RBM8A SRSF11 RPS13 NUCKS1 RABAC1 SEC31A RPL13A ARF4 EIF3L RPL11 PDCD6IP COX8A FCER1G UBE2D3 KARS1 COPS4 MARCKS ICAM1 PGK1 AHNAK SELENOP TPI1 RPL7A FTL PRDX6 ECHS1 PPIA ANXA2 HNRNPH1 SRSF6 DEK ITGB1 ZNF207 COX6B1 PTGR1 GNB2 ZC3H11A ATP1B1 NAGA RPL5 SNX10 UQCRH EEF2 ISG15 USP14 PDIA6 NME2 RHOA RAB8B FBXO11 EIF4B TMEM50B TOMM20 NONO SF3B6 VASP RRAGC HLA-DQB1 SEC61A1
